Paper: PMC11544167
Gene lists read by software from the paper's tables and supplementary files (Rummagene). Names were converted to human gene symbols, whatever the organism studied; row order is not kept.

Column: mmc1.pdf-0-CCDC109B
Genes (27): STEAP4, HEG1, KRT24, PNP, ELF5, IL12B, CMKLR2, SAMD9, TGM1, MX1, ADAMDEC1, SLC6A14, PRRT4, WIF1, PARP9, NEU2, PLA2G3, SERPINB4, STUM, CTRB2, GBP1, KRT16, PLA2G4D, OAS2, ADAMTS4, DDX60, INA

Column: mmc1.pdf-1-MIR3677
Genes (23): ODAD1, ELFN2, KLK10, KLHDC7B, SCO2, TCEAL2, SH2D5, FCGR3B, SLC5A1, EPOP, SYT9, GBP5, HAS3, CXCR2, P2RY6, RAB3B, TBATA, TIFAB, LYPD1, RAD51, USB1, ATP6V1G1, PTAFR

Column: mmc1.pdf-2-TLR8
Genes (22): SERPINA11, IFNG, SAMSN1, SYT17, SYT8, GPR18, SRPK3, LYZ, SKA1, TNNT2, CYP24A1, C1GALT1C1L, TFEC, SPINK1, KRT6A, LTB, IL20, TIGIT, LILRB3, RNF224, H3C12, ENTREP1

Column: mmc1.pdf-3-CSAG3
Genes (19): HBA2, MUC4, MRAP, TDRD12, CXCL17, HABP2, KRT35, CRTAM, CHRNA3, SERPINA3, KRT4, FOSB, IGSF6, PCP4L1, C1QA, MYBPH, GLYATL2, FA2H, C9orf152
